Paper: PMC8650311
Gene lists read by software from the paper's tables and supplementary files (Rummagene). Names were converted to human gene symbols, whatever the organism studied; row order is not kept.

Column: Table_1.xlsx-Validation_of_DEGs-Gene
Caption: Click here for additional data file
Genes (6): CYP51A1, CYP7A1, CORO1A, SIVA1, GCK, DAD1
